Source: Rummagene, which extracts columns of genes from supplementary tables. Genes are given as human symbols even where the study used another organism, and not in the table's order.

Genes (20): ACSF3 ANKRD11 ATP2C2 CDH13 CDH15 CMIP CNTNAP4 DYNLRB2 FA2H GAN JPH3 KIAA0513 NECAB2 SLC7A5 TCF25 TUBB3 ZDHHC7 ZFPM1 ZNF778 ZNRF1
Column: ccr30003-0201.nxml--Gene_name
Caption: patient harbored three large chromosomal abnormalities: a paternally inherited 2.2 Mb deletion of chromosome 3p**1**  Description of genes in the 16q22.3-q24.3 duplicated region that are of interest due to previous associations with schizophrenia or autism, high or specific brain expression, or an association with other neuropsychiatric disordersATP2C2JPH3CDH15FA2HZNRF1CNTNAP4DYNLRB2GANCMIPCDH13NECAB2KIAA0513ZDHHC7SLC7A5ZFPM1TCF25TUBB3ZNF778ANKRD11ACSF3

Paper: PMC4405302
